Paper: PMC13695384
Source: Rummagene, which extracts columns of genes from supplementary tables. Genes are given as human symbols even where the study used another organism, and not in the table's order.

Column: CAS-9999-0-s001.pdf-0-MEN1
Genes (5): MET MLH1 MSH2 MSH3 MSH6

Column: CAS-9999-0-s001.pdf-12-BMPR1A
Genes (11): MEN1 NF1 NF2 PTEN RB1 RET STK11 TMEM127 TP53 VHL WT1

Column: CAS-9999-0-s001.pdf-208-Unnamed_0
Genes (7): APC ATM AXIN2 BAP1 BARD1 BLM BMPR1A

Column: CAS-9999-0-s001.pdf-209-Unnamed_0
Genes (10): BRCA1 BRCA2 BRIP1 CDH1 CDK4 CDKN2A CHEK2 DICER1 EPCAM FH

Column: CAS-9999-0-s001.pdf-210-FLCN
Genes (10): GALNT12 GREM1 HOXB13 MAX MEN1 MET MLH1 MSH2 MSH3 MSH6

Column: CAS-9999-0-s001.pdf-211-MUTYH
Genes (7): NF1 NF2 NTHL1 PALB2 PMS2 POLD1 POLE

Column: CAS-9999-0-s001.pdf-212-Unnamed_0
Genes (9): PTEN RAD51C RAD51D RB1 RET RNF43 RPS20 SDHA SDHAF2

Column: CAS-9999-0-s001.pdf-213-SDHB
Genes (7): SDHC SDHD SMAD4 STK11 TMEM127 TP53 TSC1
